Paper: PMC10027397 (part 2 of 2)
Gene lists read by software from the paper's tables and supplementary files (Rummagene). Names were converted to human gene symbols, whatever the organism studied; row order is not kept.

Column: JMV-95-0-s003.xlsx-Table_S2-Unnamed_5
Caption: are selected. All genesets used in this study are provided in Supporting Information: Table **S2**  Supporting information  Click here for additional data file
Genes (906): TWNK SLC25A36 CNPY2 HBE1 DBP TSEN2 IGF2R WDR19 XPO6 SPRR2E ACVR2B ZNF195 PIBF1 MYB TMED7 IRF2BPL SDE2 SRR TCF7 NAF1 FKBP14 CD55 TMEM267 KCNIP4 EOLA2 EPRS1 FICD OPN1SW GPR19 ANKRD10 FAM234B MECR CHAC1 ZBTB45 GPR155 PIAS1 SLC35F2 SECISBP2 TMEM97 FAM9B RNF126 FAM162A USP42 DCUN1D2 TBC1D24 CPSF6 ANKRD37 TP53INP1 CLNS1A SDC3 CBX2 BMP3 CREG1 AARS1 CEBPB PODXL TMTC4 RASGEF1A PAAF1 TNFRSF25 CAMKV TET3 DDX51 CHAMP1 ZNF793 EBPL AP3M2 GBE1 DDIT4 RBM28 FASTKD4 EEF1G SMYD5 DVL1 OSR2 PTPRN TNNI3 TARS1 ZNF248 RPL38 SURF6 JMJD4 SEL1L SLC19A1 LARGE1 H2AC25 RNASET2 H1-10 SCART1 SLC37A4 RUBCNL ZNF93 SLC29A1 ZNF841 PAXBP1 ZBTB20 SLC60A2 RNF138 MAN2A1 ATAD3A PITPNM2 PTGS1 ANGPTL6 SNAPC3 CFAP263 IL23A NECTIN1 TBL3 PSAP ALDH5A1 BMX SEMA3G NME4 HYOU1 SERPINH1 AFG2B VGF REXO2 ASCC1 TXNDC5 SSH2 LRFN4 EXOSC5 TSPYL2 DNAJB9 PTCD2 DNAJC25 PRDM2 BCKDHA SINHCAF LARS1 PDK1 IL10RB STAG3 PDIA4 EHBP1 MTHFD2 GCN1 EXOC4 LONP1 PGK1 BTN3A3 CAMLG POLG2 INTS4 PYCR3 GCFC2 ZNF329 PACRGL POM121C PIM1 RPL11 PMFBP1 FNIP1 PLA2G12A RPAIN RYK VKORC1 PPFIA4 CENPV TRIB3 NOMO1 PES1 ABHD14B ZNF548 ZCCHC4 GEMIN5 SLC37A1 MYDGF CHPF PCNX4 GPLD1 BCAT2 MTBP SLC38A5 GLB1L2 XPOT TRAP1 LSM14B RPL27 SLC43A1 COG6 NAT9 KANSL1L ERLIN1 PDCD2L SLC38A2 PKP4 P2RX5 TOMM7 TNNI1 CDK6 TMEM38A DCAF16 CREBZF ST14 SPN TTC19 ALG3 CFAP73 SRPK1 POFUT4 KLHL24 ANGEL1 LYAR PDIA5 GORASP2 CSPP1 IVNS1ABP MTAP POLRMT NSUN2 FOXG1 COQ8A HRK ETV6 SLC25A15 VEGFB RTN3 EEIG2 AK4 TRIM65 ZNF679 TRIM16 RPS10-NUDT3 NREP C1orf50 MTFR1 TRIP13 UTP25 BOD1 EIF3B FLCN CD46 ADAM9 DDX55 EMP3 WWOX NUP54 IGLL1 MARS2 B9D1 BRD9 POLR3D SLC6A9 ZNF587B SRCIN1 SRBD1 THRA NOC2L SLC7A5 ENO1 MELTF CREB3L2 ATG2B SNCB MNS1 GAA TMC3 MXI1 ERMP1 SBF2 NIPSNAP1 WNT5B SH3D19 PDXK IARS1 UBE3C MAN1A1 BTN3A2 MBTD1 FYN RACK1 DERL3 RAG1 STX3 MEI4 DNAAF3 RPS3 STS LSS SLC27A5 ANK2 DYRK2 P4HA1 WDR75 CHD1 PLEKHG5 CCDC102B NFXL1 NOCT REPIN1 CBX6 ZNF775 PUS7 HSPA13 KDM7A B4GALT2 ARMCX5 RSL24D1 LARP1B BCAT1 ZNF292 SORBS1 SERBP1 NUDT4 TBL1X USHBP1 AP1AR RPS14 TMCC1 CDC42EP2 AMD1 MIF SLC25A26 DRD1 EPB41 IGFBP2 CNBP TMEM186 DNASE2 AGPAT5 GCNT1 PFKFB4 DDX31 ZNF544 TRIM32 ATF4 XRCC2 ADNP2 GNPTAB CCDC112 PGM3 TBC1D14 ERO1A TCEA2 STIM2 SMN1 NUMA1 DPH7 PITHD1 ALDH18A1 GOLGA8A ZNF529 ZFP82 ZNF551 SETD6 NAA25 NEU3 ANKRD28 HSP90B1 PTDSS2 CACNA1G ANKRD11 UQCC5 SLC39A10 POLR1B STARD4 EFNA3 WARS1 PARL CYP2D7 FCN1 PEX10 GRIK3 GASK1B CA11 ENTPD1 COX18 CABLES1 DKC1 PLCH1 LMNA REV3L ASNS THOC1 GSDME TUT1 RBAK-RBAKDN UTP15 HSD17B14 PPP1R12B URI1 FADS1 RPL7 CHD2 E2F7 SEC23B NEIL2 CEP152 TSR1 NT5DC3 ARSK ZNF875 PMPCA MIA2 C9orf72 ACSF3 TMEM181 MYLIP CBS ARHGAP24 ABRAXAS1 PPFIBP2 ADAM15 EIF2S3 METTL22 GRPEL2 PPM1M ANKS6 RDM1 ARFRP1 CCNG1 SPECC1 TNS2 TMEM41A EXD3 SEPTIN6 POGLUT1 CDKN1B NFRKB TMEM231 LRPPRC LEF1 RBBP6 AMMECR1 ZNF43 XPO5 INHBE ZNF559 RAB3GAP1 DPP7 SND1 TCERG1 THRAP3 SPATA13 NOLC1 COG3 SOBP WNT10A RPL7A HOMEZ SESN2 FTL MTRFR GMPPB AGTPBP1 SRD5A1 C12orf76 ESF1 LHFPL6 ABLIM2 PLP2 USP45 SARDH RPGR ACOX3 ZNF121 PRRC1 FTSJ1 ST6GALNAC4 TRMT11 RIMS3 CUTC ZBTB48 PTGER4 FAR1 ZNF730 PPRC1 PTCD3 RPS3A JMY TMEM178B CEBPG GNAZ LRRC14B GAB1 RAB12 TRIT1 ZNF680 MPI CCDC85C MATN4 PRSS56 CLIP4 TMEM39A RBIS CDKN2A XBP1 GPT2 PDCD4 TMED9 DHRS13 ITGB1BP1 PRDX4 VMA21 RPL35A SERF1A RPH3AL TNFRSF10B SPTBN2 DUSP22 CPS1 DCAF4 C15orf61 LEFTY2 HOOK1 NAP1L1 AGPAT3 AP3B2 GCLC BNIP3L SACK1H LGMN ZNF493 CALY LIMD1 ZFP62 LUC7L2 SARM1 SLC20A1 FASN WDR25 MRM1 LZTS3 ZNF345 TGIF2 LYSET TBC1D7 COL14A1 ITPRIPL1 SUMF2 PHF7 H4C3 SUGCT POLR1D ITGA6 STK32C SH2B3 PCK2 ARHGEF10L KREMEN1 SCAND3 NANP CALU PAM16 PARG PYCR1 POLI ZNF749 RNF187 EIF3E SFXN3 ZNF324 SBDS GNL3 CORO7-PAM16 SIRT5 NOL6 ANXA9 SYTL1 VOPP1 MESD PUS1 AUTS2 ZNF639 SLC2A4 TMED3 ASAP2 COL18A1 RPRD1B GATD1 CLCC1 NOAZFP TIMM23B RBM41 ERGIC1 TMTC1 ZNF585A TDRD3 TBC1D5 MAP4K5 ROR1 LDHA EEF2 PROB1 ZNF550 P4HB ZNF446 CYP2R1 AFMID SLC16A1 CFAP96 PFKM EMC1 ST3GAL5 RAD1 C1orf198 TIMM44 POLG RBFA DYM NR1D2 DCT RPL31 CEP70 BBS4 CARS1 ZNF512 RPL5 ZNF770 CEP83 TEX19 WDR54 ALDH6A1 SPAG9 TMEM177 ZNF814 RNMT TPI1 DHODH KLF15 GUF1 RGS9BP SLC7A11 CCNB1IP1 SLC16A10 ZNF226 WSB1 SPTBN1 POLR1G NFE2L1 INSR WDR36 TAGAP SCARB1 RSPH1 SLC25A37 NT5DC2 SLC30A7 BZW2 MANF SPSB3 KLHL2 IGF2BP2 SULF2 MAPK12 SAMTOR GLG1 RBPJ COL5A1 TIE1 EIF4B ALDOA ATF7 SLC2A1 SLC25A22 SLC1A5 VDAC1 TAS2R30 SLC1A3 RABEP1 FAM167A TSEN15 ERN1 BICD2 RPL14 PATJ APBB3 TMCC2 ZNF567 MDN1 RPS21 H4C16 PUM1 GFOD1 TBCD ZNF696 FNDC3B VIL1 COBL SNCAIP HPS4 TUBE1 NOC3L BCAS1 WDR43 MYLK SLC33A1 CANX AZGP1 YBX3 NUP210 POLR1A CHID1 KAT6A MGST1 PTGES TTC32 ZNF275 RPL7L1 SLC25A19 XYLB HILPDA FBXO31 CIPC TBL1XR1 DUSP26 RAB28 ALDOC PDIK1L ZNF337 GNPDA2 ZNF587 TUBGCP3 DEPTOR NAA35 PIM2 PELI1 AFF1 ITGB2 UXS1 B4GALT5 OSTC ZNF202 FANCD2 WDR3 B3GALT6 IPO7 PSAT1 TAF5L LUC7L3 TMEM238 PTAR1 DDN TRPM2 FSD1L NTNG2 TMED4 ITPRID2 PGGHG ENTPD5 SCAI RPL29 CORO1C OR56A1 LSP1 ZNF385B C20orf203 TIGD5 LPCAT4 KLHL23 SLC3A2 SSR1 RELN GLT8D1 LAD1 ADCY7 FAM234A OXSR1 NUDT14 TMED2 ADA SHMT2 UFM1 H2BC15 FAM3C MCEE ZBTB25 GNB4 FOXK1 MTHFD1L APOE RPL26 RRP1 TBC1D25 RAG2 GATAD2A EEA1 SCN4A NBPF19 CERCAM ADAMTS17 ZNF283 FOCAD TC2N HIP1 ATF5 IMMP2L NOM1 TNFRSF10A MND1 TRIM44 SLC35E3 MAP4 KBTBD6 ANKRD40 ZNF496 SKP2 SDHA EXOC3L4 MTX3 LMAN1 MYBBP1A SYNGR3 COG5 SLC25A10 VEGFA WDR27 MANEAL CEP290 SPNS3 PLXNA1 INHBC FPGS TYRO3 H2AC21 NLE1 BTAF1 MTRR MLH3 PROSER1 CXCR4 TBL2 GNPNAT1 TMEM68 H2BC26 MAK16 RPL34 RIMKLB H2AX RPS6KA5 ERV3-1 ZNF717 SIKE1 ANKZF1 CLYBL RASA4 MAFK CAMKK2 LIG3 FAM110C TTN SLC37A3 RNF112 CHPT1 ZNF420 EIF2AK1 DDIT3 AMOTL1 FRMD3 THAP5 PKM RHOBTB2 PTPRE EML6 THAP12 NCKIPSD TAF4B KIF21B ATG16L2 ZMYM1 SLC7A1 WDR72 PCED1A LRRC32 CRTAP NR2C1 EMC2 PER1 OGT ADAT2 DDX10 POFUT2 FBXO46 PDP2 TTC5 AKIRIN2 LDHD DESI1 SSR3 SNAPC1 DPY19L3 NUP43 CTH ATP5MC2 MED9 PSEN2 SSR2 TOMM20 EPOP LRP8 TNFRSF13B ZNF26 BCHE RWDD2A TTC3 ZNF343 LZTS1 MEIS1 TASP1 GPI RPS10 SLC39A9 HPSE2 PFKL

Column: JMV-95-0-s003.xlsx-Table_S2-Unnamed_6
Caption: are selected. All genesets used in this study are provided in Supporting Information: Table **S2**  Supporting information  Click here for additional data file
Genes (217): PMAIP1 MALT1 TMSB4X SLAMF7 MYC SCIMP BLNK TRAF1 GPR183 TTC9 PDE4B PPCDC SPAG16 MGLL EVI2B IKZF3 MBP TMSB10 FOXN3 BMF CAB39 PTPN1 PAX5 MREG B3GNT2 CELF2 SMAP2 MAPKAP1 NDUFA12 RHOH NCOA3 RFFL CCDC69 SERTAD2 CCDC12 SLAMF1 CCDC88C SMG6 ATP6V1G1 TTC27 B4GALT1 GRHPR MSC DDIT4 ISCU VOPP1 ZNF318 TRAF3 FUT8 CENPM TEDC1 STIM1 MSI2 ST3GAL2 UGCG UBC OR2T35 MAP3K14 IL21R TNFRSF13B GRAPL BUB3 LGALS14 RREB1 CCDC150 LRCH1 DENND4A INPP4A RNF216 PLK1 TNFAIP8 PIGC RSPH14 TFEB STAMBPL1 NDUFV2 SEMA7A RUNX3 ANKRD44 CBY2 SEPTIN9 B2M PLEKHO1 NR3C1 UBALD2 PIK3R5 ALPK1 ST6GAL1 POU2AF1 RHOF CDC42EP3 SUSD6 INPP5D APBB1IP SPTBN1 BID AGPAT5 ARID5B LY86 PFDN4 PREX1 USP48 MDFIC PLCG2 ANKRD37 SH3KBP1 BTLA MCL1 PTK2B ARHGAP17 SMG9 RASA2 GPR15 IKZF2 CSK CIMAP1B DNMT3A MARCKS CDC42SE2 ARHGAP18 COTL1 GRAP LCP1 TNFRSF8 P2RY8 SLAMF6 CD86 CYTH1 TPD52 TNIP1 CD74 APOLD1 HVCN1 RAP1A MIEN1 FBXW7 DCAF17 SMAD3 RAD51B KCNMB2 PIP4K2A PIK3R6 MYL12A ICE2 GPR55 CD58 S1PR1 GLCCI1 DUSP22 GATD3 B4GALT6 BLM IRF5 MAP3K5 BLK WIPF1 CNR2 ZNF148 FCMR JARID2 TNIK MOB3A KLF13 CD80 DAD1 GCSAM RFTN1 TMEM131L ETV6 MGAT5 ANKRD46 OR2T2 PLEK CFLAR USP3 RASGRP3 EHD1 PTP4A2 ELF1 ERI1 TEC IRF2 RCSD1 RAC2 DENND2D RAPGEF1 PTPN6 CD70 AKAP13 SLC15A4 PRPF18 CCDC167 ATXN1 HLA-DRB1 MYO9B MEF2D RPL32 ZNF217 DRAM1 AKAP11 MIDEAS LAPTM5 HIVEP2 SORL1 FCHSD2 PTEN IL22RA2 FNBP1 ENTPD1 LPCAT1 BCL2 ILRUN TNFAIP3 ORAI2 CXXC5 ARHGDIB GPCPD1

Column: JMV-95-0-s003.xlsx-Table_S2-Unnamed_7
Caption: are selected. All genesets used in this study are provided in Supporting Information: Table **S2**  Supporting information  Click here for additional data file
Genes (128): TMSB4X RASGRP3 APOLD1 ARID5B RCSD1 POU2AF1 ZBTB1 DUSP22 C1orf105 GCSAM PPCDC IKZF3 BCL2 CDKN1B PLXNC1 SMAP2 MYO1G AKAP11 VOPP1 ST3GAL1 EHD4 PIEZO2 MARCKS CD86 IL20RA FNBP1 HERPUD2 EHD1 BHLHE40 GPR137B ANKRD46 IRF2BP2 BUB3 DUSP5 DNMT3A GALNT17 IRF2BPL GRHPR STK17A PPIF TMEM131L TBC1D1 GRB7 ANKDD1A IGLL5 ECHDC3 CPOX SLC38A2 BCAT1 UPF2 SACK1D PIK3R6 TMEM243 SRGN SMG9 ETS1 GMPR HIVEP1 BRD2 UBALD2 IL21R SLC16A6 ISCU HAAO TRAF1 HLA-DMB CTSZ MBP MAP3K5 STK24 MAPK6 RAB35 FMNL1 CFLAR USP3 POU5F1B BID ETV6 PACSIN2 ARID1A LY75-CD302 RFTN1 ILRUN ENPP6 SH2B3 MAP3K14 ZFP36L1 NR3C1 ARID1B MEF2D BLK SLC25A19 USP48 ATP1A1 RIC1 DRAM1 CYTIP BLM ST8SIA4 PPP2R5C CD58 PKM ISG20 EEF1A1 LAPTM5 MACC1 SMNDC1 CDC42EP3 FXYD2 LYPD6B RHEX PRDM1 RUNX3 IL2RB SLC12A6 LNPEP GFOD1 IRF2 HIVEP2 ICA1 PMAIP1 TFEB GPR15 ANKRD33B TLK1 XXYLT1 INPP5D ZC3H7A

Column: JMV-95-0-s003.xlsx-Table_S2-Unnamed_9
Caption: are selected. All genesets used in this study are provided in Supporting Information: Table **S2**  Supporting information  Click here for additional data file
Genes (104): HACL2 FAM162A ZNF292 BHLHE40 PGM1 PLAUR FAM13A RASA4 GPRC5A MAGED4B EGLN1 SRD5A3 SH3GL3 SRPX SOX9 SPAG4 CITED2 P4HA2 EGR1 P4HA1 FYN EFNA3 WSB1 VEGFC STBD1 ANKZF1 KDM4B PLIN2 HILPDA ZNF654 CSRP2 QSOX1 SAMD4A HLA-DRB1 YEATS2 ATXN1 EGFR CCN5 DSC2 GYS1 VEGFA AHNAK2 GJA1 STC1 PGAP1 ANGPTL4 CA9 PGK1 SFXN3 TMEM45A MXI1 SH2B2 FOS SLC2A1 CYB5A PLAC8 LOX CAVIN1 DST PAM NOL3 IGFBP5 PDK1 OBSL1 ZNF395 HK2 CXCR4 SPOCK1 HEY1 ANG EGLN3 ITPR1 INSIG2 GLRX PFKFB3 ADM BNIP3 PPFIA4 LIMCH1 RRAGD IGFBP3 PDGFB EIF5A SERPINE1 CCNG2 CAV1 AKAP12 DPYSL4 LOXL2 KRT15 UPK1A GBE1 NDRG1 BNIP3L ENO2 ALDOC LOXL1 AK4 VLDLR ERO1A RBPJ SCNN1B S100A4 DPYSL2

Column: JMV-95-0-s003.xlsx-Table_S2-Unnamed_10
Caption: are selected. All genesets used in this study are provided in Supporting Information: Table **S2**  Supporting information  Click here for additional data file
Genes (41): AUNIP SLC24A3 GABBR2 IDH3A SLC35B1 AREL1 SOCS2 RET SLC29A1 STX3 RPP40 WDR77 POLR3K ADAT1 TAF9B HSPA4 RRP12 CHUK CCND3 SLC5A6 SLC25A44 HSPH1 LSG1 RFK ABCF2 RMC1 CORO1A RRS1 FLAD1 CCDC86 SPAG1 RPP25 OSTM1 CHKA GYG1 GCH1 RIOX1 SRM SLC35C1 ATP6V0A2 TOR3A

Column: JMV-95-0-s003.xlsx-Table_S2-Unnamed_11
Caption: are selected. All genesets used in this study are provided in Supporting Information: Table **S2**  Supporting information  Click here for additional data file
Genes (91): ANG GLRX AK4 DSC2 HILPDA TMEM45A ANKZF1 BNIP3 KRT15 PLIN2 UPK1A STBD1 IGFBP3 NDRG1 PAM INSIG2 SRPX FAM13A CAV1 ZNF395 P4HA1 ADM DPYSL4 MAGED4B ALDOC GBE1 AHNAK2 SFXN3 CXCR4 ENO2 ISG20 IGFBP5 ERO1A PFKFB3 VEGFC MXI1 ANGPTL4 CCN5 FYN S100A4 LOX P4HA2 PPFIA4 HACL2 EFNA3 NOL3 GYS1 LOXL2 HCFC1R1 CYP1A1 OLFML2A RRAGD B3GNT4 VLDLR CAVIN1 CSRP2 YEATS2 WSB1 CA9 SLC2A1 ATXN1 EGLN3 PGAP1 KDM4B PGM1 PDGFB RBPJ GJA1 SH2B2 RASA4 NR3C1 QSOX1 HLA-DRB1 EGFR CITED2 LOXL1 PDK1 SH3GL3 FOS SPAG4 OBSL1 HK2 SCNN1B EGLN1 MAFF QRSL1 FAM162A STC1 BNIP3L PGK1 ZNF292

Column: JMV-95-0-s003.xlsx-Table_S2-Unnamed_12
Caption: are selected. All genesets used in this study are provided in Supporting Information: Table **S2**  Supporting information  Click here for additional data file
Genes (67): IDH3A SOCS2 CCND3 CTPS1 SLC35C1 PSEN2 HSPA4 SLC5A6 GCH1 OSTM1 GPATCH2 AREL1 JAK2 PNO1 CHUK RRP12 KPNA1 CORO1A PSME3 LARS2 ADAT1 TOR3A RPP40 AMD1 GYG1 SCYL2 RMC1 CXCL12 SPAG1 DOLK WDR77 CHKA GLYR1 SLC29A1 SLCO3A1 POLR3K SLC7A6 SLC35B1 RAB35 IDE RFK SOBP RRS1 GABBR2 SLC24A3 CCDC86 DNAJA1 GDPD3 TAF9B MRPS12 SLC25A44 LSG1 HSPH1 RRP15 SEC23IP HHEX FASTKD5 ABCF2 STX3 RPP25 AUNIP URB2 TMEM33 ATP6V0A2 SRM GULP1 RIOX1

Column: JMV-95-0-s003.xlsx-Table_S2-Unnamed_13
Caption: are selected. All genesets used in this study are provided in Supporting Information: Table **S2**  Supporting information  Click here for additional data file
Genes (110): DUSP14 MMP3 NPTX1 TK2 PRPF19 TIAM2 LHX9 SHB IL18 SAMSN1 PNRC1 ANKRD1 BHLHE40 PGF NPEPPS PPL KIF5A GPRC5C SOAT1 KLF4 SGK1 PFKFB3 CAV1 INSIG2 VHL KLHL2 EDN1 ARL6IP5 CXCL12 FST LMO7 GBE1 NOCT ACAP2 DNAJC5 PIM3 SSX2IP CAPN1 DAP MINK1 SETX S100A13 CMC4 CAVIN3 HIGD1A HBEGF ATP7A ZNF143 VEGFA ERRFI1 TMPRSS11D PPP1R9B RPS6KA5 ZFP36 MYH9 CACNA1H MMP8 FOXO3 CCN2 ACER3 FOS ARX SIK3 SLC2A1 ADM DEPP1 MERTK DUSP3 GYS1 GADD45G GAPDH POLR2D GZF1 KLF10 SKIL CPD PSMC4 NFKBIA TCIM DMP1 CDC42EP3 VWA1 ENO2 TRAF3IP2 TRAF6 TOMM40 CCSAP IRX1 ENO1 PRDX5 POU6F1 CCN1 SH3BP4 TGIF1 SPRY2 CSRNP1 LNPEP ME2 EIF1B HILPDA LLGL1 MT1A BNIP3 FOXG1 SELENBP1 IFNA10 LRP5 LXN RBPJL PDLIM4

Column: JMV-95-0-s003.xlsx-Table_S2-Unnamed_14
Caption: are selected. All genesets used in this study are provided in Supporting Information: Table **S2**  Supporting information  Click here for additional data file
Genes (77): TNRC6A AMPD2 G3BP1 NOP56 GET1 PPID SRSF7 CTH SRSF1 EXOSC1 IMPACT GART ELOVL1 RCL1 GTF2E1 CTPS1 FRRS1 MOGS SLC1A4 RRM2 SCAMP4 MAP3K11 SHMT2 TAF1D MGAT4B ACOX2 AKAP8 KPNA2 HSPD1 CDC23 TRIM21 HRAS ACSL3 SIX4 RPL5 NUDT3 TSR1 CCT3 PSMB5 BZW2 SLC19A1 F2R ACSL5 TARDBP UBE4B CHN2 MAT2A NOP58 CACYBP LZTR1 CCN4 SRM MGAT2 DDX39B NOP2 USP46 AMD1 TLR2 H2AJ DDX21 SRSF5 PPRC1 NAP1L1 RCC2 HACD3 HSF1 CSF1 USP42 NDUFB8 NSL1 TIMM9 CCNH CD276 PLXNA1 FRZB TFRC SSH1
